Gene lists read by software from the paper's tables and supplementary files (Rummagene). Names were converted to human gene symbols, whatever the organism studied; row order is not kept.

Genes (101): ADNP ANK2 ANKRD11 AP2S1 ARID1B ASH1L ASXL3 BCL11A CACNA1E CACNA2D3 CELF4 CHD2 CHD8 CORO1A CREBBP CTNNB1 DEAF1 DIP2A DNMT3A DPYSL2 DSCAM DYNC1H1 DYRK1A EIF3G ELAVL3 FOXP1 FOXP2 GABRB2 GABRB3 GFAP GIGYF1 GNAI1 GRIA2 GRIN2B HDLBP HECTD4 IRF2BPL KCNMA1 KCNQ3 KDM5B KDM6B KIAA0232 KMT2C KMT2E KMT5B LDB1 LRRC4C MAP1A MBD5 MED13L MKX MYT1L NACC1 NCOA1 NR3C2 NRXN1 NSD1 NUP155 PHF12 PHF2 PHF21A POGZ PPP1R9B PPP2R5D PPP5C PRR12 PTEN PTK7 RAI1 RFX3 RORB SATB1 SCN1A SCN2A SETD5 SHANK2 SHANK3 SIN3A SKI SLC6A1 SMARCC2 SPAST SRPRA STXBP1 SYNGAP1 TAOK1 TBL1XR1 TBR1 TCF20 TCF4 TCF7L2 TEK TLK2 TM9SF4 TRAF7 TRIM23 TRIP12 UBR1 VEZF1 WAC ZMYND8
Column: 12264_2021_770_MOESM2_ESM.xls-hcASD_genes-Supplemental_Table_S1_List_of_total_genes_and_hcASDs_included_in_this_study; 12264_2021_770_MOESM2_ESM.xls-hcASD_genes-Unnamed_1
Caption: Supplementary file 2 (XLS 5194 KB)

Genes (2288): AACS AARS2 ABCA3 ABCC1 ABCC10 ABCD1 ABCF1 ABCF2 ABHD2 ABI2 ABL1 ABL2 ABLIM3 ACACA ACAD8 ACIN1 ACOX1 ACOX3 ACSL1 ACTR3B ACVR1 ACVR1B ADAM19 ADAMTS10 ADAR ADAT1 ADCY1 ADCY6 ADCYAP1R1 ADD1 ADD2 ADGRB2 ADGRB3 ADGRL1 ADGRL2 ADGRL3 ADNP ADO ADRA2A AEBP2 AFAP1 AFDN AFF2 AFF3 AFF4 AFTPH AGAP1 AGAP3 AGO2 AGO4 AGPAT1 AGPAT4 AGRN AGTPBP1 AHDC1 AHNAK2 AHR AKAP1 AKAP12 AKAP13 AKAP17A AKAP8 AKAP8L AKAP9 ALKBH5 ALKBH8 ALS2 AMBRA1 AMER1 AMER2 AMER3 AMIGO3 AMMECR1L AMOTL1 ANAPC1 ANK2 ANK3 ANKDD1A ANKFY1 ANKIB1 ANKRD11 ANKRD12 ANKRD13B ANKRD13C ANKRD17 ANKRD27 ANKRD28 ANKRD44 ANKRD52 ANKS1A ANKS3 ANO4 ANO8 AP1B1 AP1G1 AP1M1 AP2A1 AP2A2 AP2B1 AP3B2 AP3D1 AP4B1 AP5Z1 APBA1 APBA2 APC APC2 AREL1 ARFGAP1 ARFGEF1 ARHGAP1 ARHGAP17 ARHGAP20 ARHGAP21 ARHGAP23 ARHGAP33 ARHGAP35 ARHGAP39 ARHGEF11 ARHGEF12 ARHGEF18 ARHGEF2 ARHGEF7 ARID1A ARID1B ARIH1 ARIH2 ARK2C ARL10 ARL4C ARL8A ARMH4 ARPP21 ARRB1 ARRDC1 ARSB ASAP1 ASAP2 ASB6 ASH1L ASIC1 ASPHD2 ASTN1 ASTN2 ASXL1 ASXL3 ATAT1 ATCAY ATF6B ATG14 ATG16L1 ATG2A ATG2B ATMIN ATN1 ATOSB ATP13A1 ATP13A3 ATP8A1 ATP8A2 ATP8B2 ATP9A ATRN ATRX ATXN2 ATXN2L ATXN7 ATXN7L1 ATXN7L2 ATXN7L3 AUTS2 AVL9 AXIN1 AXIN2 B3GALT1 B3GAT1 B4GALNT1 B4GALNT4 B4GALT5 BACH2 BAHCC1 BAHD1 BASP1 BAZ2A BBS1 BCL11A BCL11B BCL2 BCL2L1 BCL7A BCL9 BCL9L BCOR BCORL1 BCR BDP1 BEND3 BHLHA15 BICD2 BICDL1 BICRA BICRAL BIRC6 BLCAP BLOC1S3 BLTP1 BLTP2 BMERB1 BMPR2 BOD1L1 BPTF BRAF BRCC3 BRD1 BRD10 BRD2 BRD3 BRD4 BRF1 BRPF1 BRPF3 BRSK2 BSDC1 BTBD9 BTN2A1 BTRC C12orf43 C17orf107 C19orf44 C1orf216 C22orf23 C2CD3 C2CD5 C3orf62 C3orf70 C6orf89 C8orf34 CABIN1 CABLES2 CABYR CACNA1B CACNA1C CACNA1E CACNA1H CACNA2D1 CACNB3 CACNG7 CACNG8 CACTIN CADM3 CADM4 CALCOCO1 CALN1 CAMK1D CAMKV CAMSAP1 CAMSAP2 CAMSAP3 CAND2 CAPN5 CARD10 CARM1 CARMIL3 CASP2 CASTOR2 CBFA2T2 CBFA2T3 CBL CBLL1 CBX4 CC2D1A CCAR2 CCBE1 CCDC120 CCDC137 CCDC142 CCDC149 CCDC157 CCDC184 CCDC186 CCDC43 CCDC57 CCDC6 CCDC88A CCDC88C CCDC93 CCDC97 CCN3 CCSAP CCSER2 CD200 CDC42BPA CDC42BPB CDH11 CDH3 CDH4 CDH6 CDHR3 CDK11A CDK12 CDK13 CDK19 CDK5R1 CDK9 CDKL2 CDKL5 CDR2 CDRT4 CELF1 CELF2 CELF3 CELF5 CELF6 CELSR2 CELSR3 CEMIP2 CEP104 CEP164 CEP170 CEP250 CEP350 CEP68 CES2 CFAP184 CHAMP1 CHD2 CHD3 CHD6 CHD8 CHERP CHFR CHL1 CHMP7 CHRNA4 CHRNB2 CHRNE CHST11 CHST15 CIC CIDEA CILK1 CIPC CIZ1 CKAP5 CLASP1 CLASRP CLCN4 CLCN6 CLCN7 CLDN15 CLEC16A CLIP1 CLIP2 CLIP3 CLMP CLPB CLSTN2 CLUH CLVS1 CLVS2 CMIP CMTM1 CMTR1 CNIH3 CNNM2 CNNM4 CNOT12 CNOT3 CNOT4 CNR1 CNTN1 CNTN3 CNTNAP2 CNTNAP5 COA7 COG7 COG8 COLGALT1 COPA COPG1 CORO2B CORO7-PAM16 COX10 CPEB4 CPLANE1 CPSF7 CRACD CRAMP1 CREBBP CRIM1 CRTC1 CRTC3 CS CSGALNACT1 CSK CSNK1D CSNK1E CSNK2A2 CSPP1 CSRNP2 CSRNP3 CTBP1 CTC1 CTDP1 CTIF CTNNA2 CTNND2 CTTN CTTNBP2 CUL7 CUL9 CUX2 CXADR CXXC4 CYB5D1 CYP2E1 CYRIA CYTH1 CYTH3 DAAM1 DAB1 DAB2IP DACT1 DAGLB DAPK1 DCAF12L2 DCAF4 DCAF5 DCC DCHS1 DCLK1 DCLK3 DCP1A DCUN1D3 DCX DDHD1 DDI2 DDX17 DDX27 DDX42 DDX51 DDX55 DENND1A DENND4A DENND5B DENND6B DEPDC5 DFFA DFFB DGCR2 DGCR8 DGKD DGKI DHX16 DHX30 DHX33 DHX34 DHX37 DHX38 DIAPH1 DICER1 DIDO1 DIP2A DIP2B DIP2C DIRAS1 DIS3L2 DISP2 DISP3 DIXDC1 DLG3 DLG5 DLGAP1 DLGAP4 DLK2 DMPK DMTF1 DMXL1 DMXL2 DNAAF9 DNAJB5 DNAJC11 DNAJC13 DNAJC14 DNAJC16 DNAJC5 DNASE1 DNM3 DNMT1 DOC2B DOCK3 DOCK4 DOCK9 DOK4 DOK6 DOP1A DOP1B DOT1L DPF1 DPH1 DPP9 DPYSL2 DPYSL3 DPYSL5 DRAXIN DRC4 DROSHA DSCAM DSCAML1 DSEL DSTYK DTX1 DTX3 DTX4 DUSP18 DUSP4 DUSP8 DUSP9 DVL3 DYNC1H1 DYNC1I1 DYNC2I1 DYRK1A DYRK1B DYRK2 EAF1 EARS2 EDC4 EDEM1 EDEM3 EFNA3 EFNA5 EFNB3 EFR3B EGLN1 EHBP1 EHMT1 EHMT2 EIF2AK4 EIF2B5 EIF4ENIF1 EIF4G1 EIF4G3 ELAPOR1 ELAVL3 ELFN2 ELK4 ELL ELMO2 ELMOD1 ELOVL6 ELP1 EMC1 EML1 EMSY ENC1 ENGASE ENOX1 ENTPD4 EP300 EP400 EPG5 EPHA5 EPHB1 EPM2AIP1 EPN2 EPS15L1 ERBB4 ERC1 ERC2 ERCC3 ERCC6 ERCC6L2 ERGIC1 ERICH1 ERRFI1 ERV3-1 ETV3 ETV6 EVI5L EVL EXOC6B EXOC7 EXOC8 EXOSC6 EXTL3 F11R FAM110B FAM117B FAM120B FAM124A FAM131B FAM135B FAM13A FAM13B FAM161B FAM168A FAM168B FAM171A1 FAM171A2 FAM184A FAM184B FAM193A FAM193B FAM20B FAM20C FAM217B FAM222B FAM234B FAM78B FAM81A FAM8A1 FASN FAT3 FAT4 FAXC FBLIM1 FBN3 FBRS FBRSL1 FBXL14 FBXL18 FBXL19 FBXL2 FBXL20 FBXO11 FBXO31 FBXO42 FBXO45 FBXO46 FBXW11 FBXW2 FCHO1 FEM1A FEZF2 FGD1 FGD4 FGF18 FHDC1 FHIP1B FHIP2A FHIP2B FHOD3 FITM2 FIZ1 FKBP15 FKRP FLII FLRT1 FLRT2 FLYWCH1 FMN2 FMNL2 FN1 FNBP4 FNDC8 FNIP2 FOSL2 FOXG1 FOXJ2 FOXJ3 FOXK1 FOXK2 FOXO3 FOXO6 FOXP1 FOXRED2 FRMD3 FRMD4A FRMD4B FRMD8 FRMPD3 FRS3 FRY FTO FURIN FUT9 FXR2 FXYD6 FZD4 FZR1 G6PD GAA GAB2 GABRA3 GABRB3 GABRG3 GAK GAL3ST4 GALNT10 GAPVD1 GAREM1 GARNL3 GARRE1 GATAD2A GATAD2B GBF1 GCC1 GCN1 GDF11 GDI1 GDPD1 GDPD5 GFOD1 GGA1 GGA3 GID8 GIGYF1 GIGYF2 GIT1 GIT2 GJC1 GLB1L2 GLG1 GLYR1 GMEB1 GMEB2 GMIP GNA11 GNAL GNAO1 GNAQ GNAZ GNB1 GNB4 GNE GNL1 GNL3L GNPTAB GOLGA1 GOLGA2 GOLGA3 GOLGA4 GOLGA7B GOLGB1 GON4L GOPC GPAT4 GPATCH1 GPATCH2L GPATCH8 GPD1L GPHN GPN2 GPR107 GPR12 GPR153 GPR161 GPR173 GPR27 GPR63 GPRASP3 GPRIN1 GPRIN2 GPRIN3 GPSM1 GRAMD1A GRAMD4 GRB10 GREM2 GRIA1 GRIA2 GRIA3 GRIK2 GRIK3 GRIK5 GRIN2B GRIP1 GRIP2 GRIPAP1 GRK3 GRK4 GRK5 GRM2 GRM3 GRM5 GSDME GSE1 GSK3A GSK3B GTF2A1 GTF2F1 GTF2IRD1 GTF3C1 GTF3C2 GTPBP1 GTPBP2 GTPBP3 GUCY1A1 GUCY1A2 GVQW3 GZF1 H6PD HAPSTR1 HAS3 HBEGF HCFC1 HCN3 HCN4 HDAC4 HDAC5 HEATR5B HECA HECTD1 HECTD3 HECTD4 HECW1 HECW2 HELZ HERC1 HERC2 HERC3 HGS HGSNAT HIC2 HIP1 HIP1R HIPK1 HIPK3 HIRA HIVEP1 HIVEP2 HIVEP3 HK1 HLCS HMGXB3 HNRNPUL2 HOOK2 HOOK3 HPS4 HS3ST4 HS3ST5 HS6ST1 HTR1A HTT HUWE1 IBA57 ICA1L ICE1 ID2 IFT140 IFT172 IFT54 IGF1R IGF2 IGF2R IGFBP5 IGHMBP2 IGLON5 IGSF3 IKZF4 IL17RD IL27RA IMPDH1 INA INHBA INO80 INPP4A INPP5E INPP5F INSR INTS1 INTS3 IP6K1 IQCE IRF2BP2 IRF2BPL IRGQ IRS1 IRS2 ISLR2 ITGA3 ITPKC ITSN1 JAG2 JAKMIP2 JARID2 JAZF1 JHY JMJD1C JMY JOSD1 JPH1 JPH4 JRK JUP KANSL1 KANSL3 KAT14 KAT6A KAT6B KATNIP KAZN KBTBD11 KCNA3 KCNA6 KCNB2 KCNG1 KCNH2 KCNH8 KCNJ6 KCNK2 KCNK9 KCNN2 KCNQ2 KCNQ3 KCTD10 KCTD12 KCTD21 KCTD7 KDM1B KDM2A KDM2B KDM4A KDM4B KDM5C KDM6A KDM6B KHDC4 KHSRP KIAA0232 KIAA0319 KIAA0408 KIAA0753 KIAA0930 KIAA1549 KIAA1549L KIDINS220 KIF1B KIF21A KIF21B KIF26A KIF26B KIF3B KIF3C KIF5C KIF7 KIFC3 KIRREL1 KIT KLC1 KLF10 KLF11 KLF13 KLF3 KLF7 KLF8 KLHDC10 KLHL1 KLHL11 KLHL14 KLHL17 KLHL18 KLHL26 KLHL27 KLHL29 KLHL32 KLHL36 KLHL42 KMT2A KMT2C KMT2D KMT2E KPNA6 KRABD2 KRABD3 KREMEN1 KSR1 L1CAM L2HGDH L3MBTL2 L3MBTL3 LAMB1 LARGE1 LARP1 LARP4B LASP1 LATS1 LCLAT1 LDB1 LDB2 LENG8 LETM1 LETMD1 LGALS8 LHFPL4 LIMCH1 LINGO1 LINGO2 LMO3 LMO7 LMTK2 LMTK3 LONP1 LONP2 LONRF2 LPGAT1 LPIN2 LPL LRCH1 LRCH4 LRFN1 LRFN2 LRFN3 LRIG2 LRP1 LRP1B LRP8 LRRC20 LRRC3 LRRC37B LRRC4 LRRC47 LRRC4B LRRC55 LRRC57 LRRC7 LRRC75A LRRC8A LRRFIP1 LRRN2 LRRTM2 LRRTM4 LRSAM1 LSAMP LSG1 LSM11 LSM14B LSS LYSMD4 LZTR1 LZTS1 MACF1 MACROD2 MAF MAFB MAGI2 MAGI3 MAML1 MAML3 MAMLD1 MANEAL MAP1B MAP1S MAP2 MAP2K7 MAP3K13 MAP3K3 MAP3K4 MAP3K9 MAP4K4 MAP7D1 MAPK7 MAPKBP1 MAPRE2 MAPT MARCHF1 MARCHF4 MARCHF6 MARK1 MARK2 MARK4 MARS2 MAST1 MAST2 MATCAP1 MAU2 MAVS MBD1 MBD5 MBTPS1 MCF2L MCM3AP MCOLN1 MCTP1 MDGA1 MDGA2 MDM4 MDN1 MECP2 MED1 MED12 MED13 MED13L MED15 MED24 MED26 MEF2C MEGF8 MEGF9 MEN1 MFHAS1 MFN2 MGA MGAT3 MGAT5 MGRN1 MIA3 MICAL3 MICALL1 MIDEAS MIDN MIEF1 MIER2 MLLT1 MLXIP MMP16 MMP24 MMS19 MN1 MNT MOB3A MOGS MON1B MON2 MORC2 MORN3 MPHOSPH8 MPP2 MPPED1 MPRIP MRI1 MRTFA MSL1 MSMP MTCL2 MTCL3 MTF1 MTG2 MTHFD1L MTHFR MTMR12 MTMR3 MTMR4 MTMR9 MTOR MTPAP MTSS1 MTUS2 MVB12B MXD1 MYBBP1A MYCBP2 MYH10 MYLIP MYO16 MYO18A MYO1C MYO5A MYO5B MYO9A MYO9B MYSM1 MYT1L N4BP1 NAA25 NAA30 NAA60 NACAD NAIF1 NALF1 NALF2 NATD1 NAV1 NAV2 NAV3 NAXD NBEA NBPF1 NCAM1 NCAN NCK2 NCKAP5 NCKAP5L NCLN NCOA1 NCOA2 NCOA3 NCOA6 NCOR1 NCOR2 NDOR1 NDRG1 NDST1 NDST2 NEDD4L NEDD9 NELL2 NEO1 NEU3 NEURL1B NEURL4 NEUROD2 NEXMIF NF1 NF2 NFASC NFAT5 NFATC2IP NFIA NFIB NFIX NFRKB NFX1 NHSL1 NHSL3 NIN NINL NIPBL NISCH NKAIN1 NKAIN2 NKD2 NKTR NLGN1 NLGN2 NLGN3 NLGN4X NLRP2 NMNAT2 NNT NOCT NOL4 NOL4L NOL6 NOL9 NOLC1 NOM1 NOP14 NOP2 NOP9 NOVA1 NOVA2 NPEPPS NPHP4 NPR2 NPRL3 NR2C2 NR4A2 NR4A3 NRCAM NRDE2 NRG3 NRXN1 NRXN2 NSD1 NSD3 NSG2 NSMAF NSUN2 NTM NTN4 NTRK3 NTSR1 NUAK1 NUDCD3 NUDT19 NUDT3 NUMA1 NUMB NUMBL NUP214 NWD2 NXF1 NXPH3 NYAP1 NYAP2 OBSCN OGA OGFR OGT OPCML OPRL1 ORMDL3 OSBP OSBPL10 OSBPL2 OSBPL5 OSBPL6 OSBPL7 OTUD1 OTUD3 OTUD4 P2RY11 PACS1 PACS2 PAFAH1B1 PAK3 PAK5 PALM PANK4 PARP6 PATL1 PBX1 PCDH1 PCDH10 PCDH11X PCDH17 PCDH19 PCDHA1 PCDHA13 PCDHA2 PCDHA3 PCDHA4 PCDHA5 PCDHA6 PCDHB10 PCDHB12 PCDHB14 PCDHB16 PCDHB2 PCDHB3 PCDHB4 PCDHB6 PCDHB7 PCDHGA2 PCDHGC4 PCDHGC5 PCF11 PCGF3 PCLO PCNT PCNX1 PCNX3 PCSK7 PCYOX1 PCYT1B PDCD11 PDE12 PDE4D PDE4DIP PDP2 PDPK1 PDPR PDXDC1 PDZD2 PDZD4 PDZD8 PEG10 PELP1 PER1 PER2 PEX26 PEX5 PFAS PFKM PGM2L1 PGPEP1 PGS1 PHACTR1 PHACTR3 PHACTR4 PHAX PHC1 PHC3 PHF12 PHF13 PHF2 PHF20 PHF21A PHKA2 PHLDB1 PHLPP2 PHRF1 PI4KB PIANP PIAS4 PICK1 PID1 PIGG PIK3C2B PIK3CD PIK3R2 PIKFYVE PIP4K2B PITRM1 PKNOX2 PLCG1 PLCL1 PLCL2 PLCXD1 PLCXD2 PLD6 PLEKHA5 PLEKHG2 PLEKHM1 PLEKHM3 PLK2 PLPP6 PLPPR2 PLPPR4 PLPPR5 PLXNA1 PLXNA2 PLXNA3 PLXNA4 PLXND1 PML PMS2 PNMA1 PNPLA3 PODXL POFUT4 POGK POGZ POLG POLH POLR1A POLR2A POLR3A POLR3E POM121 POM121C POMK POMT1 POU3F1 POU6F1 PPAN PPAN-P2RY11 PPFIA1 PPFIA2 PPIL2 PPM1E PPM1F PPM1L PPP1R10 PPP1R12A PPP1R12B PPP1R13B PPP1R26 PPP1R9A PPP1R9B PPP2R5D PPP6R2 PPRC1 PRDM10 PRDM2 PRDM4 PRDM8 PRELID3A PREP PRICKLE2 PRKAA2 PRKAR2B PRKCE PROKR2 PROSER1 PRPF40B PRPF8 PRPH2 PRR12 PRR14L PRR16 PRR3 PRR36 PRRC2A PRRC2B PRRC2C PRRG3 PRRT2 PRRT4 PRX PSD3 PTCH2 PTGFRN PTGIS PTPN1 PTPN23 PTPRD PTPRF PTPRK PTPRO PTPRS PTPRT PTPRU PUM1 PUM2 PVR PWWP3A PXMP4 PYGB PYGO2 QRICH1 QSOX1 R3HDM1 R3HDM2 RAB11B RAB11FIP3 RAB2B RAB35 RAB39B RAB3D RAB40C RAB9B RABEP1 RABGAP1L RABGEF1 RABL2A RABL2B RAD54L2 RAD9A RAI1 RAI2 RALGAPA1 RALGAPA2 RALGAPB RALGDS RALGPS1 RANBP10 RANBP2 RANBP3 RANBP9 RAP2A RAP2B RAPGEF1 RAPGEF2 RAPH1 RASA1 RASA3 RASAL2 RASGEF1C RASL11B RASSF2 RBBP6 RBFOX1 RBFOX2 RBM15B RBM19 RBM24 RBM28 RBM33 RBM5 RBM6 RBSN RC3H1 RC3H2 RCAN1 REEP1 RELCH RERE RETREG3 REV1 REV3L RFPL1 RFX1 RFX7 RGMA RGMB RGP1 RGS12 RGS6 RIC1 RIMKLB RIMS4 RIPOR1 RIPOR2 RNASEH1 RNF10 RNF111 RNF112 RNF123 RNF144A RNF150 RNF152 RNF168 RNF19A RNF19B RNF214 RNF216 RNF24 RNF38 RNF4 RNF40 RNF44 RNFT2 ROBO1 ROBO2 RORB RPAP1 RPL7L1 RPRD2 RPRM RPS6KA2 RPS6KL1 RPTOR RRP12 RRP1B RSAD1 RTF1 RTL10 RTL5 RTL6 RTN1 RTN4 RTN4RL1 RUBCN RUNDC1 RUNX1T1 RUSC1 RUSC2 RYBP SACS SAFB SAFB2 SAMD10 SAMD14 SAMD8 SANBR SAP130 SARM1 SART3 SATB1 SATB2 SBF1 SBF2 SBK1 SBNO1 SBNO2 SCAF1 SCAF4 SCAI SCAP SCAPER SCD5 SCMH1 SCN3A SCN3B SCRT2 SCUBE1 SDAD1 SDC3 SDK1 SEC14L1 SEC16A SEC24B SEC24C SEC24D SEC31A SEL1L SEL1L3 SELENOI SEMA3E SEMA3F SEMA4B SEMA4C SEMA4F SEMA4G SEMA6A SEMA6C SEMA6D SEMA7A SENP5 SEPTIN3 SERINC5 SERTAD2 SESN2 SETBP1 SETD1A SETD1B SETD2 SETD5 SETD6 SETD7 SETX SEZ6 SEZ6L SF1 SF3A1 SFSWAP SFT2D2 SFXN3 SH2B1 SH2B3 SH2D3C SH3BP2 SH3BP5 SH3BP5L SH3KBP1 SH3PXD2A SH3PXD2B SH3RF3 SHANK2 SHISA6 SHISA7 SHISA9 SHISAL1 SHROOM2 SHTN1 SIAH3 SIK1 SIK2 SIMC1 SIN3B SIPA1L2 SIPA1L3 SIRAL2 SKI SKIC2 SLA SLC11A2 SLC12A6 SLC16A2 SLC1A1 SLC22A23 SLC23A2 SLC25A25 SLC25A29 SLC25A30 SLC25A51 SLC29A2 SLC29A4 SLC30A10 SLC30A4 SLC35B4 SLC35C1 SLC35D4 SLC35E1 SLC35E2B SLC35E3 SLC35F1 SLC35F2 SLC35F6 SLC37A1 SLC37A3 SLC38A1 SLC38A7 SLC41A2 SLC43A2 SLC44A5 SLC46A1 SLC4A8 SLC67A2 SLC6A6 SLC7A1 SLC7A5 SLC7A6 SLC8A1 SLC8A3 SLC9A3 SLC9A6 SLC9A7 SLC9B2 SLCO3A1 SLIT1 SLITRK1 SLITRK4 SLITRK5 SLTM SLX4 SMARCA2 SMARCA4 SMARCC2 SMCR8 SMG1 SMG5 SMG6 SMG7 SMPD3 SMPD4 SMURF1 SMYD4 SMYD5 SNAPC4 SNN SNRK SNX19 SNX27 SNX29 SNX30 SOBP SOCS6 SOCS7 SON SORBS2 SORCS1 SORCS3 SOS1 SOX11 SP2 SPECC1L SPEN SPHKAP SPIN1 SPIN3 SPIRE1 SPIRE2 SPPL3 SPRED2 SPRY3 SPSB1 SPTAN1 SPTBN1 SPTBN2 SRC SRCAP SRD5A1 SREBF2 SRF SRGAP1 SRGAP2 SRGAP2B SRGAP3 SRPK2 SRRM1 SRRM2 SRRM4 SS18L1 SSBP2 SSBP3 SSH1 SSH2 ST3GAL1 ST3GAL2 ST6GAL1 ST6GAL2 ST8SIA2 STAG3 STAU1 STEEP1 STIM2 STK35 STK4 STK40 STOX2 STRADA STRIP1 STRN4 STUM STX3 STX6 SUFU SUGP2 SUN1 SUN2 SUPT5H SUPT6H SUPT7L SURF6 SUSD1 SYBU SYMPK SYN3 SYNC SYNGAP1 SYNRG SYT13 SYT16 SYT6 SYVN1 SZT2 TAB1 TAB3 TACC2 TADA2A TADA2B TAF1 TAF1C TAF3 TAF4 TAF5L TANC2 TAOK1 TAOK2 TAOK3 TASOR2 TATDN2 TBC1D10B TBC1D14 TBC1D16 TBC1D24 TBC1D25 TBC1D2B TBC1D30 TBKBP1 TBR1 TCAF1 TCERG1 TCF20 TCOF1 TDRKH TECPR1 TEKTIP1 TENM1 TENM2 TENM3 TENM4 TENT4A TENT4B TEPSIN TERF2 TET2 TET3 TEX2 TEX261 TGFBRAP1 THBS1 THRA THSD7A TIAM2 TIMP2 TLCD3B TLE3 TLE4 TLNRD1 TM9SF4 TMCC1 TMCC2 TMED8 TMEM108 TMEM120B TMEM121B TMEM127 TMEM131 TMEM132A TMEM132B TMEM151B TMEM167B TMEM181 TMEM185A TMEM201 TMEM213 TMEM229B TMEM245 TMEM43 TMEM44 TMEM63B TMEM63C TMEM74 TMEM81 TMEM86A TMEM94 TMOD2 TNFAIP1 TNFRSF21 TNIK TNKS TNPO2 TNR TNRC18 TNRC6A TNRC6C TOP1MT TOP3A TOP3B TOR1B TOX TP53BP1 TP53I11 TP53TG5 TPR TRAF3 TRAF6 TRAK1 TRAPPC10 TRAPPC12 TRAPPC9 TRERF1 TRIB1 TRIM11 TRIM2 TRIM3 TRIM32 TRIM33 TRIM35 TRIM46 TRIM52 TRIM58 TRIM62 TRIM65 TRIM67 TRIM68 TRIM8 TRIO TRIOBP TRMT10B TRMT44 TRMT9B TRO TRPM3 TRPV1 TRRAP TSC1 TSC2 TSC22D1 TSC22D2 TSHZ3 TSNARE1 TSPAN14 TSPYL4 TSPYL5 TSSK2 TTBK1 TTBK2 TTC17 TTC28 TTC3 TTC9 TTL TTLL12 TTLL5 TTYH3 TUB TUBGCP4 TUBGCP6 TUG1 TULP4 TXLNA UBA1 UBAP2 UBAP2L UBE2O UBE2QL1 UBE2Z UBE3B UBE4A UBE4B UBN1 UBOX5 UBP1 UBQLN1 UBQLN2 UBQLN4 UBR1 UBR2 UBR4 UBR5 UBTF UGGT1 ULK1 ULK2 UNC13B UNC5D UNC79 UNK UNKL UPF1 UPF2 URB1 URGCP USB1 USF3 USP11 USP19 USP20 USP21 USP22 USP24 USP30 USP31 USP34 USP35 USP36 USP42 USP48 USP49 USP6NL USP7 USP9X UVRAG VAC14 VARS2 VASH1 VASH2 VAV2 VCAN VCPIP1 VHL VILL VLDLR VPS13B VPS13C VPS13D VPS18 VPS26B VPS37C VPS39 VPS53 VSTM2L VTI1A WAC WASF1 WDFY3 WDR20 WDR37 WDR4 WDR44 WDR55 WDR59 WDR81 WDR82 WDR91 WDTC1 WIPF2 WIPF3 WIZ WNK2 WNK3 WRNIP1 WWC1 WWP2 XIAP XKR4 XKR7 XPO6 XPO7 XYLT1 YEATS2 YLPM1 YPEL1 YTHDC2 YTHDF1 YWHAG YY1AP1 ZACN ZBED3 ZBTB17 ZBTB18 ZBTB24 ZBTB25 ZBTB3 ZBTB34 ZBTB38 ZBTB40 ZBTB43 ZBTB44 ZBTB46 ZBTB49 ZC3H11A ZC3H13 ZC3H18 ZC3H3 ZC3H4 ZC3H6 ZC3H7B ZCCHC14 ZCCHC2 ZDHHC18 ZDHHC5 ZDHHC7 ZEB2 ZFAT ZFC3H1 ZFHX2 ZFHX3 ZFP64 ZFP69B ZFTA ZFX ZFYVE1 ZFYVE26 ZFYVE27 ZFYVE9 ZGPAT ZHX3 ZKSCAN1 ZKSCAN3 ZMIZ1 ZMIZ2 ZMYM3 ZMYND11 ZMYND8 ZNF121 ZNF132 ZNF135 ZNF142 ZNF154 ZNF174 ZNF202 ZNF213 ZNF221 ZNF224 ZNF23 ZNF236 ZNF248 ZNF263 ZNF275 ZNF276 ZNF282 ZNF317 ZNF318 ZNF319 ZNF324 ZNF329 ZNF331 ZNF333 ZNF335 ZNF337 ZNF341 ZNF343 ZNF362 ZNF37A ZNF382 ZNF384 ZNF397 ZNF398 ZNF407 ZNF418 ZNF425 ZNF429 ZNF445 ZNF446 ZNF454 ZNF460 ZNF462 ZNF467 ZNF470 ZNF471 ZNF490 ZNF497 ZNF500 ZNF512B ZNF513 ZNF514 ZNF517 ZNF526 ZNF532 ZNF543 ZNF550 ZNF554 ZNF557 ZNF562 ZNF570 ZNF574 ZNF584 ZNF585B ZNF587 ZNF589 ZNF592 ZNF598 ZNF605 ZNF609 ZNF611 ZNF623 ZNF628 ZNF629 ZNF638 ZNF641 ZNF646 ZNF652 ZNF662 ZNF667 ZNF689 ZNF696 ZNF697 ZNF70 ZNF703 ZNF707 ZNF710 ZNF721 ZNF74 ZNF740 ZNF746 ZNF747 ZNF749 ZNF764 ZNF777 ZNF778 ZNF780B ZNF783 ZNF785 ZNF786 ZNF791 ZNF793 ZNF8 ZNF804A ZNF827 ZNF835 ZNF836 ZNF839 ZNF841 ZNF862 ZNF91 ZNFX1 ZNRF1 ZRANB1 ZSCAN25 ZSCAN29 ZSCAN32 ZSWIM1 ZSWIM4 ZSWIM6 ZSWIM8 ZSWIM9 ZXDB ZXDC ZYG11B ZYX ZZEF1
Column: 12264_2021_770_MOESM4_ESM.xls-TriM-Unnamed_1
Caption: Supplementary file 4 (XLS 4802 KB)

Paper: PMC8783018 (part 1 of 9)
